Paper: PMC6875017
Source: Rummagene, which extracts columns of genes from supplementary tables. Genes are given as human symbols even where the study used another organism, and not in the table's order.

Column: IJE2019-5069578.nxml--Gene_name
Caption: analysis, Ct values <34 were used for gene expression analysis. Primers are presented in **Table 1**  Primer sequences employed in this studyC/EBPαPPARγUCP1CIDEAPRDM16FABP4ATG7SOX2HMGB1TMEM65INSIG1β-ACTIN
Genes (10): ATG7, CIDEA, FABP4, HMGB1, INSIG1, PPARA, PRDM16, SOX2, TMEM65, UCP1
